Paper: PMC7131892 (part 94 of 222)
Gene lists read by software from the paper's tables and supplementary files (Rummagene). Names were converted to human gene symbols, whatever the organism studied; row order is not kept.

Column: NIHMS1554664-supplement-Sup_DataSet_4.xlsx-GO_BD_FB-Unnamed_155
Genes (31): AP1G1, ATP6V0D1, C1orf35, CATSPERD, CCDC88A, CNOT7, EFNA1, EME1, FEV, IREB2, LUC7L2, MAJIN, MAPK14, MITD1, MRPL14, NFE2L2, NIBAN2, PDGFD, PELO, PIP5K1A, POLE3, PRPF8, RAC2, SART1, SEMG1, SPIRE1, SUN1, THY1, TRIM5, ZC3H12A, ZNRF2

Column: NIHMS1554664-supplement-Sup_DataSet_4.xlsx-GO_BD_FB-Unnamed_156
Genes (31): ALK, ANPEP, AZIN1, BTBD17, CALM3, CELF1, CHMP3, CIZ1, CWC22, DAB2IP, DDX23, DDX41, DGKQ, DHTKD1, EPRS1, FEN1, GPX7, HHEX, INPP5K, KCTD2, MOV10, MYBPC3, MYO1B, NCF1, NUP153, PTK2, SNIP1, SPACA4, STK11IP, VNN1, WASHC5

Column: NIHMS1554664-supplement-Sup_DataSet_4.xlsx-GO_BD_FB-Unnamed_157
Genes (31): ANKRD17, CDC50A, CGNL1, CNOT8, CYP4V2, DAB2, DNAJC1, EPB41, FTMT, HOOK1, INSR, MARK1, METTL3, MRPL11, NPLOC4, NUAK2, OPRL1, PARK7, PKHD1, PLAC8, PPFIA3, RASA2, SF3A3, SHISA5, SPATC1L, SSRP1, TRIM13, TRPT1, UBAP2, VPS39, ZEB2

Column: NIHMS1554664-supplement-Sup_DataSet_4.xlsx-GO_BD_FB-Unnamed_158
Genes (31): ATM, ATP13A2, ATR, CAPZA3, DDX28, ESCO2, F2RL1, FAF2, FBXL7, FHOD3, FLCN, GEMIN6, IL1B, LINGO1, MARF1, MMP16, MOS, MYC, OPRD1, PCNT, PCYOX1L, PIK3R1, PRPF39, PYHIN1, RILP, TATDN2, TLN1, TMOD2, TRIM59, VPS4A, WRAP73

Column: NIHMS1554664-supplement-Sup_DataSet_4.xlsx-GO_BD_FB-Unnamed_159
Genes (31): ABAT, ADAMTS3, APCS, ARHGEF2, ARSB, BTBD9, C1QTNF2, CCDC116, CHEK1, CIMAP1A, CPEB2, DYNLT1, EXOG, GHRL, IFI16, MAP3K11, MICAL1, PLK1, RGS2, RNPC3, ROBO1, SART1, SREK1IP1, TLR3, TMEM250, TNNI3, TRAPPC12, TRIM29, WDR81, WNK4, ZFYVE28

Column: NIHMS1554664-supplement-Sup_DataSet_4.xlsx-GO_BD_FB-Unnamed_160
Genes (31): ACTN4, APOBEC3G, B3GNT2, BEST3, CALR, CARD19, CWC27, CXCL13, DFFA, DISC1, DOCK7, FHOD1, KDM5B, KIN, MRPL54, NIT2, NRG1, NWD1, PEAK1, PLA2G7, PPP1CA, PTGES2, RACGAP1, RDX, RPS27, SORL1, SYT11, TERB2, THOC7, UBE2G2, VASN

Column: NIHMS1554664-supplement-Sup_DataSet_4.xlsx-GO_BD_FB-Unnamed_161
Genes (30): AGAP1, ALOX15, ANKLE1, APOBEC3D, ARMC8, ARPC1B, BBS5, BTRC, CLK3, EGFR, EIF3K, FAF1, FGF18, GADD45A, LCN2, LMBRD1, MEI1, MRPL30, PIK3CD, PNKD, RAD17, RGS4, SF3B3, SFTPD, SREK1, THBS1, TKT, TNK1, TNKS, VILL

Column: NIHMS1554664-supplement-Sup_DataSet_4.xlsx-GO_BD_FB-Unnamed_162
Genes (31): ACTR1B, APOBEC3C, ATF4, ATR, AZGP1, CATSPERE, CD109, DSN1, FLNB, FNBP1L, GAP43, GOLGA2, LRPPRC, LSP1, MAP7D1, MRPL40, PINK1, PLA2G4F, PLPP5, PPP4R2, PRDX1, PRKCB, PRPF40A, RBMS1, RRS1, SNX7, SPINK5, SRSF12, TERT, UBE2H, ZWILCH

Column: NIHMS1554664-supplement-Sup_DataSet_4.xlsx-GO_BD_FB-Unnamed_163
Genes (31): APOA2, AUH, BBS5, CAP1, CD180, CKAP5, CPSF4, EDC3, FERMT3, FNDC1, FYRD1, HS3ST5, KIF15, LAMB2, LCP1, LIF, MAJIN, NPTN, PDE2A, PRDX6, PSMD14, PTCHD3, RAB1A, SECISBP2L, SSX2IP, TERF2IP, TMEM192, TSEN2, USP7, YES1, ZNF830

Column: NIHMS1554664-supplement-Sup_DataSet_4.xlsx-GO_BD_FB-Unnamed_164
Genes (29): ABR, ALDOA, ARFIP1, ATIC, CAMK2N2, CCDC172, CDC20, CENPS, CLK2, CNOT6L, DBNL, EME1, FZD1, GCA, GEMIN4, GPRC5B, ING2, LIME1, LYRM7, MTARC2, MTERF3, NHLRC1, PLPPR1, POLR3K, PTPN22, RARA, SERGEF, STX8, WRN

Column: NIHMS1554664-supplement-Sup_DataSet_4.xlsx-GO_BD_FB-Unnamed_165
Genes (30): API5, ARHGAP35, BUB1, CHRNB4, DAG1, FPR1, GBGT1, HYKK, IDH1, IL18RAP, KNTC1, LLGL1, MEIOB, MYO1G, NOD2, NPM1, NPM2, RBPMS, RHBDF2, RNF111, RSAD2, SAP30L, SCAF8, SUMO2, TARBP2, ULK1, VAMP4, VEGFC, WBP2NL, WRN

Column: NIHMS1554664-supplement-Sup_DataSet_4.xlsx-GO_BD_FB-Unnamed_166
Genes (29): ACTR10, AMER2, APBB1, CABCOCO1, CALM3, CCT8, CENPX, CREB1, CREB3L1, DONSON, DYRK1A, ERMN, GAA, GRB2, IL2RA, INPP5E, ISY1, KCNA5, LRFN4, LRRK2, MRPS11, NFKBID, NOL9, OLA1, QPCT, STMN1, SUMO3, TOB1, TTC8

Column: NIHMS1554664-supplement-Sup_DataSet_4.xlsx-GO_BD_FB-Unnamed_167
Genes (29): ABRAXAS2, ANAPC7, APOC1, ATP6V0A2, C3AR1, CCAR2, CHAF1B, CNR1, CTNNB1, DDX28, DGKZ, EIF4A3, ERBB4, ERCC3, INSR, LANCL2, MRPL21, NEK2, PATL1, PRG3, PUM1, PURA, QSOX1, SKI, SPTBN2, TAOK1, TMOD1, USP8, ZFYVE1

Column: NIHMS1554664-supplement-Sup_DataSet_4.xlsx-GO_BD_FB-Unnamed_168
Genes (29): ARPC5L, AURKB, BST2, CDK12, CELF3, DBF4B, ERBB2, FADD, FLOT2, GHRL, GNB2, IKZF1, LAMTOR1, OGDHL, PCBP2, PITPNA, RPP14, RUVBL2, STAG1, STOX1, STXBP3, SV2B, TMOD3, TNFAIP3, TONSL, TUT4, XDH, ZFYVE19, ZNF318

Column: NIHMS1554664-supplement-Sup_DataSet_4.xlsx-GO_BD_FB-Unnamed_169
Genes (28): AKT1, ARL2, B4GAT1, CAMSAP2, CCDC38, CLK3, DNASE1L3, EPO, FBXL22, GATAD2A, GIP, HAVCR2, MTSS2, MYB, NKIRAS2, PIP4K2A, PLEKHF1, PPP1CC, RAB37, RACGAP1, RAP1A, RECQL4, SF3A3, SYCE1, TLN1, U2AF1, USO1, ZPBP2

Column: NIHMS1554664-supplement-Sup_DataSet_4.xlsx-GO_BD_FB-Unnamed_170
Genes (29): ARG1, CEP295, CPSF4, CX3CR1, DDRGK1, DEFB132, DIAPH3, DNAJB4, EIF3C, GRIN1, INPP1, ITGA5, LAMTOR2, LILRB2, LRWD1, MAPK15, MYH8, MYO7A, OASL, PDE3A, PDXK, PKD2, RPL13A, SLCO4C1, SLX4, SRRM2, TUB, VDAC1, ZC3H12A

Column: NIHMS1554664-supplement-Sup_DataSet_4.xlsx-GO_BD_FB-Unnamed_171
Genes (29): ACOXL, ADIPOQ, ATXN2L, CCN1, CD36, CSTB, DNAH7, DUSP19, FOXO3, GRB2, HCRT, HYAL3, KICS2, MOS, MYH10, NDUFS3, NR1H2, PADI2, RFC4, RHOH, RPS27L, SNX20, SRSF2, TRPC6, UNC45A, WNT4, WWP2, XRCC6, ZFYVE19

Column: NIHMS1554664-supplement-Sup_DataSet_4.xlsx-GO_BD_FB-Unnamed_172
Genes (29): AMIGO1, BARHL2, BLM, CDC42EP3, DBF4B, DGKE, EXO5, FASTKD5, HEXIM2, HK3, IQGAP1, KCNJ11, LEO1, MAGOH, MPRIP, MSX1, MUS81, NDFIP1, PRDX6, PRPF39, PXK, RAP2B, RDX, SMURF1, SRPK2, TMEM9B, TNIP2, UBE2B, WDR35

Column: NIHMS1554664-supplement-Sup_DataSet_4.xlsx-GO_BD_FB-Unnamed_173
Genes (29): ADGRB1, ATRIP, CDH13, CHRNB4, CXCL1, DNAJB13, FES, GBA1, ING2, LGALS9, MAP1B, MDFIC, MYBPH, NDEL1, NEK6, OVOL1, PAM16, PIP4P2, PSMC2, RBBP4, RNF34, RPS23, SPTBN5, SRP9, SYCP1, TGFBR2, TRPM6, UBE2J1, ZNF326

Column: NIHMS1554664-supplement-Sup_DataSet_4.xlsx-GO_BD_FB-Unnamed_174
Genes (29): ABCA13, ACTR2, CHAMP1, CTSD, CWC22, DTX3L, DZIP3, EPHB3, HMGB2, IHO1, IST1, ITIH3, LACRT, MAPT, MORN2, MYH11, NFIA, NR4A3, OTUD7A, PARG, PI4K2A, PLEKHA7, PLRG1, POLR2D, RPS2, SELENOS, SPRY1, STXBP6, VPS4B

Column: NIHMS1554664-supplement-Sup_DataSet_4.xlsx-GO_BD_FB-Unnamed_175
Genes (29): ACVR1B, AKR1B15, ARPC5, CASP3, CSNK1D, DNAL1, DNMT3A, DYNLT4, EIF2A, HHIP, IL16, LGALS3, MMP8, MYO18B, MYPN, PCLAF, PIK3AP1, PPP4R2, PRKCD, PRKD1, PXDC1, S100A11, SMC5, SRSF10, TOP6BL, UBB, UBXN2B, UNC5C, ZNRF2

Column: NIHMS1554664-supplement-Sup_DataSet_4.xlsx-GO_BD_FB-Unnamed_176
Genes (29): CD14, CHP1, CITED2, DCTN5, EIF2B5, EXT1, FGF18, FIBP, FKBP1B, HOGA1, ITPRID2, MYBPC3, PLEKHA2, PLXNB1, PRKAA1, RNASEL, RNF103, RRP7A, S100A9, SERPINA5, SH3GL1, SPOUT1, THOC7, TOPAZ1, TOPBP1, TTLL5, TTR, VPS33B, WRN

Column: NIHMS1554664-supplement-Sup_DataSet_4.xlsx-GO_BD_FB-Unnamed_177
Genes (29): AKAP13, AP3M1, BMPER, CATSPER4, CEBPA, CRIPT, DCLRE1A, DHX9, DUSP1, DYNC1H1, FHOD3, FRMPD2, INPP5K, IRAG2, LRRK2, MRPL33, NOC3L, PCF11, PLK1, POLR2H, RICTOR, S100A12, SCYL1, SNCA, TDRD12, TMOD3, TRAK1, TYSND1, UCN

Column: NIHMS1554664-supplement-Sup_DataSet_4.xlsx-GO_BD_FB-Unnamed_178
Genes (28): ANXA1, ARG1, ATP6V0A2, AXIN2, BMS1, CENPW, DLG4, EDNRB, EIF3H, EPHB4, HSPH1, KIF18A, LEMD3, LSM6, NDN, NFS1, OTX2, PRKCE, PSMB6, RBM4, RNF34, RPF2, SENP2, SERPINI1, SHROOM3, SMG1, STK31, TAGAP

Column: NIHMS1554664-supplement-Sup_DataSet_4.xlsx-GO_BD_FB-Unnamed_179
Genes (28): ALDH1A1, CPSF2, DAPK1, DPH7, EPHA2, EXO1, FHOD1, GPSM2, IL10, JCAD, KDM3B, MARS2, MBD5, MNDA, NRG1, PARVG, PRPF8, RFC4, RGS14, RPL12, SPINK14, SYT11, SYT9, TMEM179B, TRIM8, TSKU, USP49, VAMP8

Column: NIHMS1554664-supplement-Sup_DataSet_4.xlsx-GO_BD_FB-Unnamed_180
Genes (28): ALB, ANKFY1, ARC, ARHGAP42, BCKDHA, CANT1, CCDC102A, CCDC8, CDK9, CENPS, CNTN2, CPT2, DCTN1, DNAI1, EGR1, EIF4EBP2, FGD4, GAP43, HNRNPK, HTRA1, RAG1, RMI2, RPL23A, SERBP1, SLBP, SRC, STBD1, SYT4

Column: NIHMS1554664-supplement-Sup_DataSet_4.xlsx-GO_BD_FB-Unnamed_181
Genes (28): ATP6V0C, ATRIP, C2CD2L, CCNE2, CDK2, CGN, CLK2, CNOT7, CPSF2, DDX60, DHX9, DIS3L, EPHB2, FBN1, FRS2, GAS2L3, HTD2, LURAP1, MTG1, PDGFA, PSMD6, PTK2B, RAB14, SLIT3, ST3GAL2, TAPT1, TXNDC8, ZBTB48

Column: NIHMS1554664-supplement-Sup_DataSet_4.xlsx-GO_BD_FB-Unnamed_182
Genes (26): ATXN2, BDNF, CELF1, CHRNA2, CXXC5, DIAPH3, EFNA5, ENPP1, ERCC4, ILK, KIT, LAMP1, NKX3-1, NPC2, NUDT21, PHLDB2, PKHD1, POU2F3, PPBP, PRIMPOL, PTPN22, TERB1, TMEM225, TUBA1B, VILL, WASHC2C

Column: NIHMS1554664-supplement-Sup_DataSet_4.xlsx-GO_BD_FB-Unnamed_183
Genes (27): BASP1, BCL2L1, CDK12, CNTD1, DGKI, EID3, EIF2A, ENDOG, EPHX2, FLNB, MAPKBP1, ORC5, PF4, PIM3, PLA2G4E, PLEKHG5, POU3F2, PRKCB, RPS3, SGSM1, SMN2, SNX32, SPINK9, STIL, TLNRD1, YPEL5, YWHAQ

Column: NIHMS1554664-supplement-Sup_DataSet_4.xlsx-GO_BD_FB-Unnamed_184
Genes (26): ARHGAP18, COMMD1, CXCL1, CYSTM1, FABP9, GTF2B, HORMAD2, LAMTOR4, LSM14B, MACROD2, MALT1, NRG2, OBSL1, PATL2, POP5, RAC1, RBPMS2, RSAD2, RTN4RL1, SRRM2, STK39, STOML2, TBC1D21, TCIM, TPM1, UBIAD1

Column: NIHMS1554664-supplement-Sup_DataSet_4.xlsx-GO_BD_FB-Unnamed_185
Genes (27): APAF1, CALM1, CCL19, CLEC3B, CLN3, DBNL, DNAH8, EGFR, EPX, FGF17, GPRC5B, GREM1, IRS2, NRIP1, PMF1-BGLAP, POLR2G, PPM1B, RPS28, SNX33, SPX, SSH2, TNKS, TOP3A, TSR1, TSSK2, WRN, YTHDF1

Column: NIHMS1554664-supplement-Sup_DataSet_4.xlsx-GO_BD_FB-Unnamed_186
Genes (26): ADCY7, APOA2, BBS2, BLOC1S2, C5AR2, DNASE1L2, E2F7, EIF4E, EPX, IGF2, ISY1, ITGAV, MAP3K11, MTOR, MYD88, MYO1F, MYO1G, PLAG1, PRKCD, RNF212, RPL7A, RTN4RL2, SMAD3, SNRNP48, SNX31, TSSK1B

Column: NIHMS1554664-supplement-Sup_DataSet_4.xlsx-GO_BD_FB-Unnamed_187
Genes (26): A1BG, ARL6IP4, CAT, CCK, CDC123, CIB2, CNOT12, DDB1, DDX19A, GRK5, ITGA1, KIF25, MCMDC2, MYOM3, PARP9, PITPNA, PLK3, POLL, PWP2, RELA, S100P, SOST, SYNJ1, TBC1D16, TMEM63A, UBAC2

Column: NIHMS1554664-supplement-Sup_DataSet_4.xlsx-GO_BD_FB-Unnamed_188
Genes (26): ABL2, ADIPOR1, AP2A1, AXIN2, BBS1, CAT, CTNNB1, DAZAP2, EIF6, EML2, GNAT3, GUF1, H1-8, HERC5, HNRNPA3, HPCA, MAP3K3, MCM7, PLCB3, RPSA, SH3PXD2B, SHTN1, TEX264, TLR6, TMOD1, UBQLN1

Column: NIHMS1554664-supplement-Sup_DataSet_4.xlsx-GO_BD_FB-Unnamed_189
Genes (26): ABCG1, ALDOA, ANXA1, ANXA6, ARPC5L, CCDC85B, CCR2, CEP250, CGN, DCC, EXD1, FABP5, FAM111A, FEN1, GRM5, LSM3, MRPL20, NLRP6, NME2, PDE5A, PDK1, PRXL2A, RAG2, SF3A3, SPINK13, VASN

Column: NIHMS1554664-supplement-Sup_DataSet_4.xlsx-GO_BD_FB-Unnamed_190
Genes (26): BOLL, C14orf39, CD36, CLVS1, DCDC2C, DEFA5, EVL, FGFR4, GTF2H2C, IGF2R, ITPR2, LYN, MAP2K1, MPP7, MRPL1, PCLAF, PLAU, PPAN-P2RY11, RBPJ, RTTN, SCARB2, TMEM63B, TPM3, TRAF6, TSEN34, XRCC3

Column: NIHMS1554664-supplement-Sup_DataSet_4.xlsx-GO_BD_FB-Unnamed_191
Genes (26): AFAP1L2, AMER3, CATSPERZ, CETN1, CSN2, CYP3A4, DEFA4, ENPP1, ESPNL, HJV, HVCN1, INS, ITGB1, LEF1, MPV17L2, NDUFB1, PDE1B, PDLIM7, PLRG1, RDX, RNASE2, RRM1, TMEM9B, TUBGCP3, ZFP36L2, ZFP42

Column: NIHMS1554664-supplement-Sup_DataSet_4.xlsx-GO_BD_FB-Unnamed_192
Genes (25): ADGRE5, ANK3, CALR, CDT1, CYP3A7, DBH, HASPIN, ING2, JAKMIP1, LSM14A, MAML2, MDFIC, MYH15, PSAP, PSMC3, RGS14, RNASE3, SBDS, SLC26A6, SMN1, SNX18, SPTAN1, SPTBN5, TARBP2, ZDHHC13

Column: NIHMS1554664-supplement-Sup_DataSet_4.xlsx-GO_BD_FB-Unnamed_193
Genes (25): ACOX1, ACTR2, ARHGAP9, AUNIP, BANK1, C18orf32, CCT2, CDKN1A, CHAF1A, CLP1, EIF4ENIF1, FMC1-LUC7L2, HSPB2, HTR1B, KIF13B, LDLRAD4, MTOR, PITPNB, PLD6, PPP1R42, RNASE6, TAGLN3, TEX22, TWF1, VPS37B

Column: NIHMS1554664-supplement-Sup_DataSet_4.xlsx-GO_BD_FB-Unnamed_194
Genes (24): ACTR1A, AKAP9, B2M, BAG3, CYGB, DFFB, E4F1, FES, GC, GOT2, IMPACT, IST1, LRIG2, NCKAP1L, NPNT, OS9, PML, RBM4B, RGS19, SEPTIN1, SPINK8, TECPR1, UBE2N, WT1

Column: NIHMS1554664-supplement-Sup_DataSet_4.xlsx-GO_BD_FB-Unnamed_195
Genes (24): APLF, CAST, EXOC7, FGF19, GNAI1, HTRA4, IGF2, ING5, IRF8, LINGO4, MAL, MEIOC, PATE4, PER1, PLCB1, PRDX5, RAB11FIP5, RBM11, RBM4, RMND1, SLC48A1, SNCA, TMOD3, TNFAIP6

Column: NIHMS1554664-supplement-Sup_DataSet_4.xlsx-GO_BD_FB-Unnamed_196
Genes (24): ANXA2, ASAP1, BECN1, CRCP, CRPPA, CYP4A22, EEF2, GAS2L3, IQGAP2, MALT1, MAPK15, MVB12A, NDN, PRPF8, RFWD3, ROBO1, SERPINE2, SHARPIN, SLC35F6, SLPI, TMEM179B, TUBGCP6, UBB, USP16

Column: NIHMS1554664-supplement-Sup_DataSet_4.xlsx-GO_BD_FB-Unnamed_197
Genes (24): ADIPOQ, AGAP5, CAB39, CCT8, CPNE1, DDX23, EPPIN-WFDC6, FBXL7, FEN1, GPR3, IFITM3, KANSL2, KLHL3, ONECUT1, PAFAH1B2, PLPP3, PLXNA4, PREX1, PRG3, SETMAR, TIPE3, TRAP1, TRIM69, TTBK2

Column: NIHMS1554664-supplement-Sup_DataSet_4.xlsx-GO_BD_FB-Unnamed_198
Genes (24): ADAP2, ATP6V1E2, ATP8A1, BPNT1, CCNB2, CCS, CHTF8, DAAM2, DHFR, F2R, FCN3, INO80, KLF2, LSM1, PDE4B, PLEKHM1, PPP1CC, RNASE2, SAMD8, TBC1D4, TDRKH, TLNRD1, TSEN34, UBB

Column: NIHMS1554664-supplement-Sup_DataSet_4.xlsx-GO_BD_FB-Unnamed_199
Genes (23): ANKFY1, CSTF3, DRG1, EGFR, EXOSC10, FMNL2, HTRA3, KDR, KNSTRN, LHFPL2, MALSU1, MYLK3, PEX13, RAC1, RAD51B, RALGAPA1, RNASE3, SERPINB6, SIN3A, SPESP1, SRSF10, TBK1, TLR9

Column: NIHMS1554664-supplement-Sup_DataSet_4.xlsx-GO_BD_FB-Unnamed_200
Genes (22): ADORA2A, AIDA, CENPX, CNTF, CXCL6, DNAAF11, EIF4A2, FBXO25, GUSB, IL10, LRG1, NCK1, NUGGC, PRKD1, RPS21, SH3GL1, SH3PXD2B, SPATC1, SPINK7, TEX19, TRAT1, TSLIG1

Column: NIHMS1554664-supplement-Sup_DataSet_4.xlsx-GO_BD_FB-Unnamed_201
Genes (23): AP5B1, ARAP1, ATF4, C3, CLK2, EFNA4, FABP1, GLB1, GLRA1, IL36RN, KAZN, MYO1F, NCK1, PLCB1, PRKN, RILPL1, RIN1, RNASEH1, SETMAR, SGO1, SNTG1, SOSTDC1, WASF2

Column: NIHMS1554664-supplement-Sup_DataSet_4.xlsx-GO_BD_FB-Unnamed_202
Genes (23): ADD3, ARHGAP1, BIN1, BORCS8, CD93, CHST11, CSTF2T, EIF5B, HEPACAM2, ICOS, ISG20, MAP1S, MAPT, MPST, MYOM3, PA2G4, POLH, PRPF40A, ROR1, TAGLN2, TNIP1, TWF2, WBP2NL

Column: NIHMS1554664-supplement-Sup_DataSet_4.xlsx-GO_BD_FB-Unnamed_203
Genes (22): ABL2, BDH2, CAMSAP1, CNOT11, DYNC1H1, DYNLT1, EFNA4-EFNA3, ESCO2, F11R, GAS2, GTF2E2, MMRN2, OSCAR, PLCD1, POLR2L, POP7, RAP1B, REC114, RNF112, TBC1D10C, TXN, ZDHHC17

Column: NIHMS1554664-supplement-Sup_DataSet_4.xlsx-GO_BD_FB-Unnamed_204
Genes (22): A2M, CARD9, CCN3, CGN, CLP1, HNRNPA0, KCNC1, LAD1, LRG1, PIWIL3, POMZP3, PPP1R15B, PTPRB, RRM2, SERPINB13, SESTD1, SFI1, STARD4, TAGLN, TUBB3, TUBGCP2, WFIKKN2

Column: NIHMS1554664-supplement-Sup_DataSet_4.xlsx-GO_BD_FB-Unnamed_205
Genes (21): ABCF3, ALDOA, ALS2CL, CANT1, CEP85, GEMIN4, HSF1, HYLS1, IL33, LEMD3, LITAF, NOXO1, PEX2, PINK1, RAD9A, RNASEH1, STOM, TPM3, TXNDC17, UBR4, ZNF830

Column: NIHMS1554664-supplement-Sup_DataSet_4.xlsx-GO_BD_FB-Unnamed_206
Genes (21): CDO1, CHMP2A, COPB1, ELMOD2, GSN, HAX1, IGF2BP1, INPPL1, ITGB1, ITSN2, MUS81, PGAM1, POLR2A, RAD51D, S100A13, SFMBT2, SLFN11, STX5, TLR2, TRPV1, VWC2L

Column: NIHMS1554664-supplement-Sup_DataSet_4.xlsx-GO_BD_FB-Unnamed_207
Genes (21): ACTA1, ATP13A2, CALM1, CD68, CLIP1, DCP2, F2, FGFBP3, FGG, GPAA1, KCNA5, KLHL1, LRRC32, LRSAM1, MUS81, PSMD13, RPL29, S100A4, SMC5, TSEN54, TTC7B

Column: NIHMS1554664-supplement-Sup_DataSet_4.xlsx-GO_BD_FB-Unnamed_208
Genes (21): ARL6IP4, BTG2, CDC42BPA, CHMP1A, DIXDC1, FGA, FRS2, FZD4, IHO1, KAT5, MYBL1, NOTCH1, NXNL2, PDLIM5, PRKRA, RNPS1, SDCBP, SLC44A2, SNX2, SPOUT1, TLE1

Column: NIHMS1554664-supplement-Sup_DataSet_4.xlsx-GO_BD_FB-Unnamed_209
Genes (21): ACSM1, AIRE, APOE, DAOA, DENND1B, ESPNL, EXO1, FANCA, FGB, HAUS8, IFT54, PELI1, RNASE8, S100A11, SF3A3, SIGLEC9, SMAD2, TECPR1, THBS1, TKFC, TWF1

Column: NIHMS1554664-supplement-Sup_DataSet_4.xlsx-GO_BD_FB-Unnamed_210
Genes (21): CCNL2, CEP43, CIP2A, CRACR2A, EPS8, FANCM, GTPBP2, HMGA2, KIF3A, LIG4, MAPKBP1, PIP4K2C, PIRT, PXDN, RAB5A, RGS6, RNASE11, UBE2O, WT1, ZNF385A, ZNF675

Column: NIHMS1554664-supplement-Sup_DataSet_4.xlsx-GO_BD_FB-Unnamed_211
Genes (21): ABCG5, ACKR2, B4GALNT2, BST2, CIDEA, CTSW, CYP2E1, DST, DYNLT2B, HRAS, LARP4, MIB2, NANOS2, PRPF39, RBM14, RGS7, S100P, TIRAP, TOP6BL, TUBG1, TWF2

Column: NIHMS1554664-supplement-Sup_DataSet_4.xlsx-GO_BD_FB-Unnamed_212
Genes (20): AP5Z1, ASS1, BARD1, EID2, ENDOV, GAS6, GMFG, H2AX, HSPA6, IFIT5, JMY, KCTD13, MAP1B, MYH15, NKIRAS1, PIP5KL1, RBM11, RPL26, TRIM59, YWHAZ

Column: NIHMS1554664-supplement-Sup_DataSet_4.xlsx-GO_BD_FB-Unnamed_213
Genes (20): ACAA2, ARL2, ATR, BCL2L11, CORIN, DAZAP2, DPP3, EXO1, HNRNPK, IRAK4, ITGAV, LILRB2, MAGOH, NWD1, PLEKHH2, RAN, SESN2, SLX4, SOX11, VEGFB

Column: NIHMS1554664-supplement-Sup_DataSet_4.xlsx-GO_BD_FB-Unnamed_214
Genes (20): ADAP2, BMP6, CAP1, CENPS, FAM89B, GAPVD1, GTF2F2, HAUS3, HUS1B, LPAR1, PDE12, PRKAA1, PRKG2, PSMD1, RARA, S100A9, SNURF, SOAT2, TRMT10A, UTRN

Column: NIHMS1554664-supplement-Sup_DataSet_4.xlsx-GO_BD_FB-Unnamed_215
Genes (19): ADGRE3, CCNE2, CEP20, ECI1, EFNA5, EIF4E3, FAM20C, FBXL2, HADH, IMPACT, JUP, MIER1, POLD4, PPP1R1B, SNCA, SRSF10, SYCP2, UBXN2B, YWHAB

Column: NIHMS1554664-supplement-Sup_DataSet_4.xlsx-GO_BD_FB-Unnamed_216
Genes (18): ACLY, ACOX2, CCNB1, CHD1, DAND5, DDRGK1, DENND2A, EGF, ENAH, ERCC4, GOLGA2, POLD4, PSMD2, RPS27L, SELENOS, SF3B3, UCN, XRCC2

Column: NIHMS1554664-supplement-Sup_DataSet_4.xlsx-GO_BD_FB-Unnamed_217
Genes (19): BIN3, CARD11, CSTF3, DIAPH1, DNAAF4, EEF2, GCH1, NRG3, NRXN1, PCSK1, PIWIL2, PPP3CA, PRKCA, PRKCD, PRPF40A, PSRC1, RMI2, TMEM150A, TTN

Column: NIHMS1554664-supplement-Sup_DataSet_4.xlsx-GO_BD_FB-Unnamed_218
Genes (18): A2M, ACTL7B, ACTR10, ARHGAP30, ATAD5, CIDEA, FMN2, GLOD4, INPP5D, MAP3K3, METAP1, NPFF, PCBP2, PRKAA1, RAD54B, SHISA2, SPIRE1, TRIM11

Column: NIHMS1554664-supplement-Sup_DataSet_4.xlsx-GO_BD_FB-Unnamed_219
Genes (18): ATAD5, DDC, DPP7, EME2, GREM2, IRS1, KCNMA1, LGALS3, LY96, POLE, RINL, ROCK2, RPS14, RPS26, SLC3A2, TAF5, TGM2, TMBIM6

Column: NIHMS1554664-supplement-Sup_DataSet_4.xlsx-GO_BD_FB-Unnamed_220
Genes (18): C15orf62, CARD16, CPT1C, CTNNB1, IMPDH2, KDM6B, LARP1, NAV1, PAK1, PGAM2, POLE, REM2, RGMA, SNAP25, TOP3A, WHAMM, YTHDF2, ZNF830

Column: NIHMS1554664-supplement-Sup_DataSet_4.xlsx-GO_BD_FB-Unnamed_221
Genes (18): CAV3, CHI3L1, CSTF2T, FERMT3, FUCA1, HOOK1, LRRK2, MYO1E, NODAL, NRG4, PCNA, PDP1, PML, RBM20, SYCP1, TRIM13, VASN, ZBTB38

Column: NIHMS1554664-supplement-Sup_DataSet_4.xlsx-GO_BD_FB-Unnamed_222
Genes (18): ALDOA, ALKAL2, APC, ARHGAP45, CCBE1, CHIT1, CLEC6A, ETFDH, FMNL2, JUN, LIME1, MX1, PEMT, PGBD5, RPUSD4, SEPTIN2, SH3GL3, SPIRE2

Column: NIHMS1554664-supplement-Sup_DataSet_4.xlsx-GO_BD_FB-Unnamed_223
Genes (18): ADCYAP1, ATXN2L, ESPL1, GEN1, IST1, LRIT3, NUP62, PIK3CD, PRAM1, SMN2, SNF8, TAOK2, TBC1D28, TSC1, UNC79, WASF2, WEE2, ZC3H12D

Column: NIHMS1554664-supplement-Sup_DataSet_4.xlsx-GO_BD_FB-Unnamed_224
Genes (18): AMPD3, B3GALT1, CCNB1, GAS6, GEN1, MAP7, MCMDC2, METTL3, NOG, PFKL, PGLYRP3, PPP1R9A, RNF212B, RNPS1, SRGAP3, STXBP6, TRIM59, TWF1

Column: NIHMS1554664-supplement-Sup_DataSet_4.xlsx-GO_BD_FB-Unnamed_225
Genes (18): ABCD2, ADAM8, AKT1, CHUK, DOCK2, DYNC1LI2, EPB41, ERN1, GM2A, GSTM1, NOLC1, NPR2, PCBP1, PROS1, RMI1, SCAF8, SYCE3, ZNF703

Column: NIHMS1554664-supplement-Sup_DataSet_4.xlsx-GO_BD_FB-Unnamed_226
Genes (18): ADAM17, C6orf120, CATSPERZ, CEP350, CPNE1, CTC1, DSG1, FASN, GDF3, GSTM3, LEP, NLRP12, RBMXL1, RPP25, RRP1B, SRGAP1, TNNI1, TRUB2

Column: NIHMS1554664-supplement-Sup_DataSet_4.xlsx-GO_BD_FB-Unnamed_227
Genes (18): BTBD18, BTC, CALM1, CTTNBP2NL, DAPK3, DDX47, DSC1, EXOSC4, GCC2, GINS3, KIF5B, LDHA, NLRX1, PIP, PLEKHH2, PRSS57, PTP4A3, UBA52

Column: NIHMS1554664-supplement-Sup_DataSet_4.xlsx-GO_BD_FB-Unnamed_228
Genes (17): ADAR, ARHGAP11A, CKAP2, EEF2, ENPP7, ETS1, HGS, IFIT5, IP6K1, ISY1, OAZ3, PSMD13, RAD21L1, RRS1, RSL1D1, SPTBN4, TCN1

Column: NIHMS1554664-supplement-Sup_DataSet_4.xlsx-GO_BD_FB-Unnamed_229
Genes (18): ANXA1, BCL9L, BORA, BSG, CHEK2, EDC3, INPP5B, MRPL58, OSR1, OSTF1, RUSC1, SPHK1, SQSTM1, STH, TERB1, TLR9, TUBB4B, UTRN

Column: NIHMS1554664-supplement-Sup_DataSet_4.xlsx-GO_BD_FB-Unnamed_230
Genes (17): ABCG8, AGAP6, ASAP1, CCR5, CD36, FMC1-LUC7L2, GRB2, NHLRC3, PLD6, POLR2G, PPP1CA, PTTG2, SIGLEC11, SPRY2, TICAM2, TMPRSS6, TOP1MT

Column: NIHMS1554664-supplement-Sup_DataSet_4.xlsx-GO_BD_FB-Unnamed_231
Genes (17): ARHGAP19, CALM2, CD28, CD63, CENPS-CORT, CORO1B, FAF1, HARBI1, HMGB1, HTR1B, IL23R, MYL3, PGM5, RAC1, STAT3, UBE2V1, VWC2

Column: NIHMS1554664-supplement-Sup_DataSet_4.xlsx-GO_BD_FB-Unnamed_232
Genes (16): AEN, ALKBH4, ARL6IP5, C10orf90, CDK4, ERBB4, GNS, GRM5, INHBB, ODF2, PTPRM, PURA, SERPINA3, SKOR1, TIFAB, UTP14C

Column: NIHMS1554664-supplement-Sup_DataSet_4.xlsx-GO_BD_FB-Unnamed_233
Genes (16): ADIPOQ, ATG3, CDK5RAP2, EFNA1, ERCC6, FMNL3, HNRNPA1, HPGDS, JUP, MEI4, NAP1L1, PPIA, PTPN1, SORBS2, TMBIM1, TSEN54

Column: NIHMS1554664-supplement-Sup_DataSet_4.xlsx-GO_BD_FB-Unnamed_234
Genes (15): APOC2, CAB39, FANCM, MDM2, NEXN, NUMA1, PGLYRP4, PTAFR, RUBCN, SLC35C1, SPTBN2, SULF2, TTN, XRCC6, YBEY

Column: NIHMS1554664-supplement-Sup_DataSet_4.xlsx-GO_BD_FB-Unnamed_235
Genes (15): ARPC5, CCS, CKAP4, FMN2, FOXL2, GM2A, IRGM, KCNK1, LCK, NPPC, NUSAP1, SLX4, STXBP5L, TCF4, TMED10

Column: NIHMS1554664-supplement-Sup_DataSet_4.xlsx-GO_BD_FB-Unnamed_236
Genes (15): A3GALT2, ARHGDIG, BLM, CHRND, HSF1, IFI16, KIF23, MYO1E, NHLRC2, PYM1, RAC1, RPL15, SNCA, TRIM33, XIRP2

Column: NIHMS1554664-supplement-Sup_DataSet_4.xlsx-GO_BD_FB-Unnamed_237
Genes (15): ADAMTSL2, AFAP1L1, AIM2, ARFGAP3, ATG7, CAMK2D, CHRM5, DBNL, EXD3, FAM3C, HAUS2, IL6, KLC2, PA2G4, PDLIM5

Column: NIHMS1554664-supplement-Sup_DataSet_4.xlsx-GO_BD_FB-Unnamed_238
Genes (15): AUTS2, BRIP1, CKAP5, CRHBP, DYNC1H1, EME2, FANCM, INPP5J, MYO1C, PGAM1, PGAM5, PSMB7, PTX3, TMOD4, TUBGCP4

Column: NIHMS1554664-supplement-Sup_DataSet_4.xlsx-GO_BD_FB-Unnamed_239
Genes (15): ARHGAP1, CATIP, ENC1, HES5, IFT172, IL10, IRS2, LMOD3, LRRTM2, PLB1, PRIM1, PSMD12, RGS21, RNASE9, TLR2

Column: NIHMS1554664-supplement-Sup_DataSet_4.xlsx-GO_BD_FB-Unnamed_240
Genes (14): BAIAP2, BAZ1A, DLL1, DTX3L, H1-0, LMOD1, PIP5K1C, PPP1R9A, PRCP, SERPINA1, TNFRSF21, TRIM54, TXN, ZNF540

Column: NIHMS1554664-supplement-Sup_DataSet_4.xlsx-GO_BD_FB-Unnamed_241
Genes (14): CDK5R1, CRH, GGH, KIF11, KLF4, LAD1, NCOA6, PDGFA, PNRC2, PPARA, PRNP, SMURF1, SPTA1, ZC3H12A

Column: NIHMS1554664-supplement-Sup_DataSet_4.xlsx-GO_BD_FB-Unnamed_242
Genes (14): ABLIM2, APOD, ATG7, BMPR2, CAMP, HMGB1, LRSAM1, ORMDL3, PLEC, SDCBP, SLC31A1, TACC2, TNNI1, ZNF830

Column: NIHMS1554664-supplement-Sup_DataSet_4.xlsx-GO_BD_FB-Unnamed_243
Genes (14): ADAM10, ADH7, ARHGAP35, CENPE, ELANE, IL15, NOTCH1, PAIP1, PDXDC1, SHROOM1, SKOR2, STK31, TOP1, XPA

Column: NIHMS1554664-supplement-Sup_DataSet_4.xlsx-GO_BD_FB-Unnamed_244
Genes (14): ACTR2, APTX, BPGM, ERI2, F2RL1, GAS2L3, GSTO1, MYOZ3, NT5M, PUF60, SPTAN1, SPTBN4, SRC, UBA52

Column: NIHMS1554664-supplement-Sup_DataSet_4.xlsx-GO_BD_FB-Unnamed_245
Genes (14): BPHL, BRCA2, CFD, DNAJC13, DRD2, EXOC3, GMNC, NOS3, PDGFA, PEG10, PGAP1, PPP1CA, SPINK1, VPS11

Column: NIHMS1554664-supplement-Sup_DataSet_4.xlsx-GO_BD_FB-Unnamed_246
Genes (13): ADRA2A, BNIP2, CGAS, ECI2, HRNR, IDH1, MB21D2, MICALL2, MYL3, PDCD6, PDP2, RIPK1, SND1

Column: NIHMS1554664-supplement-Sup_DataSet_4.xlsx-GO_BD_FB-Unnamed_247
Genes (14): ANK3, BBS4, CEP290, CFL2, CHMP4C, FOXD1, HAP1, ITGAV, MTOR, PIWIL2, SCRIB, SH2B2, TLR2, TREX1

Column: NIHMS1554664-supplement-Sup_DataSet_4.xlsx-GO_BD_FB-Unnamed_248
Genes (14): ANXA3, DRD3, ENPP1, F5, IL18BP, INPP5F, INPPL1, IST1, ITGB3, KATNB1, KNCN, PLK3, PRSS37, REPIN1

Column: NIHMS1554664-supplement-Sup_DataSet_4.xlsx-GO_BD_FB-Unnamed_249
Genes (13): ANXA2, BAG3, DRC4, EME2, GBP2, GLIPR1, MBL2, MCIDAS, PKNOX2, PLPP4, PNP, RBM4B, TTPA

Column: NIHMS1554664-supplement-Sup_DataSet_4.xlsx-GO_BD_FB-Unnamed_250
Genes (13): BANK1, CACNB2, CTNNA3, DEFA1, FAN1, GGH, GLT6D1, NCOR1, PSMC3, RBM14, RBM4, SLC15A4, VCAM1

Column: NIHMS1554664-supplement-Sup_DataSet_4.xlsx-GO_BD_FB-Unnamed_251
Genes (13): ARPC5, CENPS-CORT, CNOT7, EIF4E1B, GPR84, HTRA1, INPP5B, KIF2B, ORM2, PKP3, PLA2R1, SYNPO2L, TRPC6

Column: NIHMS1554664-supplement-Sup_DataSet_4.xlsx-GO_BD_FB-Unnamed_252
Genes (13): CLTC, CPT1B, DDR2, DUOX1, MYO1A, ORM1, PID1, POLG2, RHOF, SEPTIN9, SLC35A4, TRIM44, TSEN15

Column: NIHMS1554664-supplement-Sup_DataSet_4.xlsx-GO_BD_FB-Unnamed_253
Genes (13): ANGPT1, BCAS3, CYP1B1, DCLRE1A, H1-10, MAP1A, PLPP6, PPIB, RTEL1, SLC27A2, TXNDC5, TYMS, VANGL2

Column: NIHMS1554664-supplement-Sup_DataSet_4.xlsx-GO_BD_FB-Unnamed_254
Genes (12): ACTR2, CAPN2, DEFA3, FAM111A, RAB11B, RABGEF1, SACM1L, SHMT1, SMG5, SRP14, SS18, TBC1D21

Column: NIHMS1554664-supplement-Sup_DataSet_4.xlsx-GO_BD_FB-Unnamed_255
Genes (12): ACTG2, CCDC40, DEFA1B, DPH3, IQGAP1, KLK5, LCAT, MRTFB, NOD2, RBP4, TATDN3, ZC3H12D

Column: NIHMS1554664-supplement-Sup_DataSet_4.xlsx-GO_BD_FB-Unnamed_256
Genes (12): CD28, CSNK1D, DDB1, ITGAX, MIF, MSTN, MYO5B, PLIN5, PROM2, SHTN1, TSN, XIRP2

Column: NIHMS1554664-supplement-Sup_DataSet_4.xlsx-GO_BD_FB-Unnamed_257
Genes (12): CHRNA1, GALNS, LGALS9, NME2, NSUN3, PDLIM5, PI4KA, RAB11FIP1, RPL14, TBCD, TPM4, TREX1

Column: NIHMS1554664-supplement-Sup_DataSet_4.xlsx-GO_BD_FB-Unnamed_258
Genes (12): AMACR, ANKRD23, BAG4, CEP131, CORO6, DNASE1, EIF3K, KLK7, PPP3CA, PTPRT, SELENOP, TMC6

Column: NIHMS1554664-supplement-Sup_DataSet_4.xlsx-GO_BD_FB-Unnamed_259
Genes (12): ANG, CD27, DECR2, EEF2, INS, MPV17L, PER1, PFKL, SIN3A, SRC, TMOD4, TPGS1

Column: NIHMS1554664-supplement-Sup_DataSet_4.xlsx-GO_BD_FB-Unnamed_260
Genes (11): CDC42EP3, CFAP74, ESD, GHRL, HP, PTAFR, PXK, RNASEK, SAMD4B, SND1, TRPM2

Column: NIHMS1554664-supplement-Sup_DataSet_4.xlsx-GO_BD_FB-Unnamed_261
Genes (10): CXCL8, FBLN5, LMOD1, MOBP, NRG1, PEX14, SLC2A5, SPTAN1, TRNAU1AP, UBA52

Column: NIHMS1554664-supplement-Sup_DataSet_4.xlsx-GO_BD_FB-Unnamed_262
Genes (10): BRAF, DUOX2, MEX3D, P2RY1, PLK4, PSMA5, RPS26, SLFN14, SPTA1, XIRP1

Column: NIHMS1554664-supplement-Sup_DataSet_4.xlsx-GO_BD_FB-Unnamed_263
Genes (9): ABLIM2, CABP1, CD2AP, CD53, CYP1A1, KIF2C, SHMT2, SNTB2, TRIM8

Column: NIHMS1554664-supplement-Sup_DataSet_4.xlsx-GO_BD_FB-Unnamed_264
Genes (9): CREG1, KCNB1, MST1R, NGRN, NTRK3, PPID, PRUNE1, PTK2, RPL23A

Column: NIHMS1554664-supplement-Sup_DataSet_4.xlsx-GO_BD_FB-Unnamed_265
Genes (10): ADCYAP1, ANKRD53, ANTXR1, BCL2, CNOT10, CTNND1, FCGR2A, PPP1R9A, RNASE12, SHROOM1

Column: NIHMS1554664-supplement-Sup_DataSet_4.xlsx-GO_BD_FB-Unnamed_266
Genes (10): CBX8, DMTN, FLG2, GIGYF2, IFNB1, KLHL25, MICALL2, MYRIP, RNASE4, SPAG16

Column: NIHMS1554664-supplement-Sup_DataSet_4.xlsx-GO_BD_FB-Unnamed_267
Genes (9): APOA2, COA3, DYNC1LI1, HNRNPK, LMOD2, PPIH, RACK1, S100A8, SOD1

Column: NIHMS1554664-supplement-Sup_DataSet_4.xlsx-GO_BD_FB-Unnamed_268
Genes (10): EIF3C, ISG20, MEI4, MTSS1, PHLDB2, S100A7, SNX2, STC1, STOML2, TRPM2

Column: NIHMS1554664-supplement-Sup_DataSet_4.xlsx-GO_BD_FB-Unnamed_269
Genes (9): BIVM-ERCC5, CFL2, FAM170B, ILF2, KCNE2, PLA2G6, PPME1, PRKCE, SLC6A3

Column: NIHMS1554664-supplement-Sup_DataSet_4.xlsx-GO_BD_FB-Unnamed_270
Genes (10): ABR, CDK5R2, DEGS1, EIF4ENIF1, GTF2H5, MGST3, PDE3A, PI4KA, PKNOX2, SNCA

Column: NIHMS1554664-supplement-Sup_DataSet_4.xlsx-GO_BD_FB-Unnamed_271
Genes (9): C1orf35, CALM3, CFL1, PLK2, PRR16, SETDB1, TSC1, TWF2, WIPF2

Column: NIHMS1554664-supplement-Sup_DataSet_4.xlsx-GO_BD_FB-Unnamed_272
Genes (9): ARL8A, DYNLT1, EEF1G, ENC1, KALRN, MYD88, RPS27L, S100A8, SYNPO2L

Column: NIHMS1554664-supplement-Sup_DataSet_4.xlsx-GO_BD_FB-Unnamed_273
Genes (8): AQP10, CRYAA, ILK, MCPH1, PURA, STK11IP, TLN2, TRIB1

Column: NIHMS1554664-supplement-Sup_DataSet_4.xlsx-GO_BD_FB-Unnamed_274
Genes (8): DYNC1LI1, HCN3, HCRT, IQCF1, MYO1A, SYNPO, TACC1, ZFP36L1

Column: NIHMS1554664-supplement-Sup_DataSet_4.xlsx-GO_BD_FB-Unnamed_275
Genes (8): AHSG, CRK, EPHX1, HAUS6, NLRP3, RNF26, SNTB1, YTHDF3

Column: NIHMS1554664-supplement-Sup_DataSet_4.xlsx-GO_BD_FB-Unnamed_276
Genes (8): MYO5B, NTMT1, PC, PEA15, PLAC8, RHOB, RXRA, SYNPO2

Column: NIHMS1554664-supplement-Sup_DataSet_4.xlsx-GO_BD_FB-Unnamed_277
Genes (8): CORO1B, IQGAP2, NANOS3, PDE12, PKDCC, SETD7, SLC39A12, TPM4

Column: NIHMS1554664-supplement-Sup_DataSet_4.xlsx-GO_BD_FB-Unnamed_278
Genes (8): CFL1, CORO6, DOK3, GAS2, GPR149, LRRTM1, SECISBP2, SRD5A1

Column: NIHMS1554664-supplement-Sup_DataSet_4.xlsx-GO_BD_FB-Unnamed_279
Genes (8): CRHBP, DAPK3, DYNLT1, EIF4EBP1, PAK1, SSH3, TRAF6, VSNL1

Column: NIHMS1554664-supplement-Sup_DataSet_4.xlsx-GO_BD_FB-Unnamed_280
Genes (8): ABLIM3, BANF1, GLRA1, GOLGA7, INHBB, MOBP, NANOS2, RPS3

Column: NIHMS1554664-supplement-Sup_DataSet_4.xlsx-GO_BD_FB-Unnamed_281
Genes (7): ADORA1, CHEK1, JUN, KCNMB1, NANOS1, NAPRT, XIRP1

Column: NIHMS1554664-supplement-Sup_DataSet_4.xlsx-GO_BD_FB-Unnamed_282
Genes (8): CAVIN2, CHRNB3, DAG1, DAPK1, DEFB114, DIXDC1, STOM, TRAT1

Column: NIHMS1554664-supplement-Sup_DataSet_4.xlsx-GO_BD_FB-Unnamed_283
Genes (8): ALAD, CD28, CHRNA6, NEK7, PTK2, SPTBN2, UCN, YTHDF2

Column: NIHMS1554664-supplement-Sup_DataSet_4.xlsx-GO_BD_FB-Unnamed_284
Genes (8): ABRA, CLIC4, FER, GNRH1, LRRTM3, PARP10, SURF4, ZC3H12A

Column: NIHMS1554664-supplement-Sup_DataSet_4.xlsx-GO_BD_FB-Unnamed_285
Genes (8): BICD1, CALR, CNOT7, LRPAP1, MYO1H, PTGES2, RAC3, STAR

Column: NIHMS1554664-supplement-Sup_DataSet_4.xlsx-GO_BD_FB-Unnamed_286
Genes (8): CPAP, LCN2, MARCKSL1, MTOR, MYRIP, NPY5R, PXDNL, RAD23A

Column: NIHMS1554664-supplement-Sup_DataSet_4.xlsx-GO_BD_FB-Unnamed_287
Genes (8): COMMD3, CRH, ELMOD2, GIGYF2, HAUS1, NDUFAF2, PDCD6IP, SYNE3
